Gene lists read by software from the paper's tables and supplementary files (Rummagene). Names were converted to human gene symbols, whatever the organism studied; row order is not kept.

Genes (10): ACTA2, CDH2, COL1A1, GAPDH, IL6, LOX, MMP2, PDGFRB, TGFB1, TIMP1
Column: ADVS-11-2303128.nxml-Table_1-Gene

Paper: PMC11022709
